Source: Rummagene, which extracts columns of genes from supplementary tables. Genes are given as human symbols even where the study used another organism, and not in the table's order.

Genes (965): ABCA1, ABCB1, ABCC4, ABCC5, ABCG1, ABHD3, ABR, ABTB3, ACSL4, ACSM3, ACTB, ACTG1, ACTN1, ADAM28, ADAMTS6, ADARB1, ADGRB3, ADGRE2, ADGRE5, ADGRG5, ADGRG6, AFF3, AHCYL2, AHNAK, AHR, AIG1, AKAP13, AKAP19, AKAP6, AKR1C3, ALCAM, ALDH1A1, ALDH2, ANGPT1, ANKH, ANKRD6, ANP32E, ANTXR2, ANXA1, ANXA2, AOAH, APBA2, APBB2, APOLD1, APP, AR, AREG, ARHGAP10, ARHGAP11A, ARHGAP11B, ARHGAP21, ARHGAP25, ARHGAP26, ARHGAP31, ARHGAP32, ARHGAP42, ARHGEF12, ARID5B, ARL15, ARL6IP1, ASAP1, ATAD2, ATAD5, ATF3, ATF7IP2, ATP10A, ATP10D, ATP11A, ATP2B1, ATP2C1, ATP5IF1, ATP5MC1, ATP5MC3, ATP8B4, AUTS2, AVP, AXL, BAALC, BACE2, BACH2, BAHCC1, BANK1, BARD1, BASP1, BBS9, BCAR3, BCL2, BEX1, BHLHE40, BID, BLM, BLVRB, BMP2K, BMPR1B, BOLA3, BRCA2, BRIP1, BTG2, BUB1, C1QBP, C1QTNF4, CA1, CA2, CA3, CABLES1, CACNA1D, CACNB2, CACYBP, CALCRL, CALM2, CALN1, CALR, CAMK1D, CAMKMT, CARD11, CARMIL1, CASK, CAST, CAT, CAVIN2, CCDC112, CCDC200, CCDC50, CCDC7, CCND3, CCSER1, CCT5, CCT6A, CD44, CD52, CD63, CD69, CD74, CD79B, CD83, CD9, CDC42BPA, CDC42BPB, CDCA4, CDK4, CDKN1C, CDKN2D, CDR2, CDT1, CEBPB, CELF2, CENPE, CENPF, CENPH, CENPK, CENPN, CENPP, CENPU, CENPW, CENPX, CEP112, CEP126, CEP128, CEP152, CHAF1A, CHEK1, CHRM2, CHRM3, CHST11, CHSY3, CIITA, CIP2A, CITED2, CITED4, CKB, CKS1B, CKS2, CLDN10, CLEC11A, CLEC7A, CLU, CMTM5, CMTM8, CNKSR3, CNTN4, CNTNAP2, COBLL1, COL14A1, COL24A1, COL5A1, CORO1A, COTL1, CPA3, CPED1, CPPED1, CPQ, CRACD, CRADD, CREB5, CRHBP, CRIM1, CRIP1, CRPPA, CSF3R, CSKMT, CST3, CTDSPL, CTNNA3, CTNNAL1, CTNNBL1, CTSZ, CUBN, CXCR4, CYB5D2, CYBA, CYP7B1, CYRIA, CYTH3, CYTH4, CYTL1, DAAM1, DACH1, DAD1, DAPP1, DDIT4, DENND1A, DEPTOR, DGKD, DIAPH2, DISC1, DLC1, DLG2, DLGAP2, DLK1, DNAH14, DNAJC6, DNAJC9, DNM3, DNMT1, DNPH1, DOCK1, DOCK10, DOCK3, DOCK4, DOCK5, DOK6, DPH6, DPP10, DPYSL3, DSCC1, DST, DTL, DTWD2, DTYMK, DUSP1, DUSP2, DUSP6, DUT, DYNC1I1, DYNC2H1, DYNLL1, EBF1, EBF4, EEF1B2, EEPD1, EGFL6, EIF3A, EIF5A, ELL2, ELMO1, ELN, ELOVL6, ELOVL7, ELP4, EMCN, EMILIN2, EML6, EMP1, EMP3, ENOX1, ENPP2, EPB41L2, EPB41L3, EPSTI1, EREG, ERG, ESR1, ETV3, ETV6, EVI5, EXOC6B, EXT1, FABP5, FAM107B, FAM13A, FAM43A, FANCA, FANCC, FANCI, FBXL13, FBXL20, FBXW7, FCER1A, FCGRT, FCHSD2, FECH, FER, FERMT3, FGD4, FGFR1, FHIT, FHL1, FIGN, FKBP4, FLT3, FNDC3B, FOS, FOSB, FOSL1, FOSL2, FOXO1, FREM1, FRY, FTH1, FXN, GADD45A, GADD45B, GALNT14, GALNTL6, GAPDH, GAS2, GAS7, GATA2, GCNT2, GLRX, GLRX5, GLUL, GMPR, GNAI1, GNG11, GNG2, GNG7, GP1BB, GPAT3, GPC5, GPHN, GRAMD1B, GRB10, GRIP1, GRK3, GSN, GSTP1, GYPC, H1-0, H1-10, H1-2, H1-3, H1-4, H1-5, H2AC20, H2AC6, H2AX, H2AZ1, H3-3B, H3C4, H4C3, HBB, HCST, HDAC9, HDX, HEBP1, HELLS, HEMGN, HERPUD1, HFM1, HGF, HIP1, HIVEP3, HLA-DPA1, HLA-DPB1, HLA-DQA1, HLA-DQB1, HLA-DRA, HLA-DRB1, HLF, HLTF, HMGA1, HMGB1, HMGB2, HMGN2, HMGN5, HNRNPA2B1, HNRNPAB, HNRNPLL, HOOK1, HOPX, HPGD, HSP90AA1, HSP90AB1, HSP90B1, HSPA5, HSPA8, HSPD1, HSPE1, HSPH1, ID1, ID2, ID3, IER2, IER3, IFI6, IFIT2, IFITM3, IGFBP7, IGLL1, IKZF2, IL12RB2, IL1B, IL1RAP, IMMP2L, INPP4B, IQCH, IQCJ-SCHIP1, IRF1, ISG15, ISOC2, ITGA2, ITGA9, ITGB2, ITGB8, ITM2C, ITPR2, JAM3, JAML, JUN, JUNB, KCNH8, KCNQ5, KCNT2, KHDRBS2, KHDRBS3, KIAA0825, KIAA1217, KIAA1328, KIAA1958, KIF11, KIF14, KIF20B, KIT, KLF2, KLF6, KLHL13, KNL1, KSR1, KYNU, L3MBTL4, LAMA2, LAMA3, LARGE1, LCP1, LDHA, LDLRAD4, LEPR, LGALS1, LHFPL6, LIG1, LIMCH1, LITAF, LMNA, LMNB1, LMO4, LPCAT3, LRIG1, LRMDA, LRRC4C, LRRC75A, LRRC8C, LSP1, LST1, LTB, LXN, LYAR, LYN, MACC1, MAD2L1, MAFF, MAGI2, MAGI3, MAK, MAL, MALRD1, MALT1, MAMDC2, MAML2, MAN1A1, MANF, MAP2K1, MAP2K2, MAP3K8, MARCHF3, MARCKS, MARCKSL1, MAST4, MASTL, MB21D2, MBOAT2, MCL1, MCM3, MCM4, MCM5, MCM6, MCM7, MCTP1, MCTP2, MDFIC, MDGA2, MDK, MDM2, MECOM, MED12L, MEF2A, MEF2C, MEI4, MEIS1, MGST1, MICOS10, MIF, MIMS2, MIPOL1, MLF1, MLLT3, MMRN1, MMS22L, MOB1B, MOK, MPC2, MPP7, MPST, MRPL12, MRPS34, MT-CO2, MT-CO3, MT-ND5, MT2A, MTHFD1L, MYADM, MYCN, MYH10, MYO1D, MYO1E, MYO1F, MZB1, NAA38, NAALADL2, NAMPT, NASP, NAV1, NBEA, NCALD, NCKAP1, NDC1, NDUFS5, NEDD4L, NEGR1, NEK11, NFIA, NFIB, NFKB1, NFKBIA, NFKBIZ, NHSL1, NIBAN1, NKAIN2, NLGN1, NME1, NME4, NOP10, NOS1AP, NPAS3, NPDC1, NPW, NR4A1, NR4A2, NR4A3, NRXN3, NUCKS1, NUCLEOLIN, NUSAP1, OAT, ODC1, OPHN1, OSBPL3, OTUD7A, OTULINL, P2RY14, P2RY8, PA2G4, PACRG, PALD1, PALM2AKAP2, PAM, PARD3, PARD3B, PARP8, PBX1, PCBP3, PCDH9, PCED1B, PCLAF, PCLO, PCNA, PCSK5, PDE1C, PDE4B, PDE4D, PDE5A, PDE7A, PDE7B, PDGFD, PDIA6, PDLIM1, PDLIM5, PDZD2, PDZD8, PEAK1, PECAM1, PFN1, PHGDH, PHLDB2, PHTF1, PIEZO2, PIK3AP1, PIK3CD, PIK3R1, PIK3R5, PIP4K2A, PIP5K1B, PITPNC1, PKIA, PKM, PLAC8, PLAGL1, PLCB1, PLCB4, PLEK, PLIN2, PLXDC2, PMAIP1, POLA1, POLE, POLE2, POLR2L, POU2F2, PPIA, PPM1H, PPM1L, PPP1R12B, PPP1R16B, PPP1R9A, PPP2R2B, PPP2R3A, PRAM1, PRC1, PRDX1, PRDX2, PRELID1, PREX2, PRIM2, PRKAR2B, PRKCA, PRKCB, PRKCE, PRKDC, PRKG1, PRKG2, PRKN, PROM1, PRR16, PRSS2, PRSS57, PRTFDC1, PSTPIP2, PTGS2, PTK2, PTMA, PTMS, PTPN14, PTPRD, PTPRE, PTPRK, PTPRM, PTTG1, PUDP, PXDN, QTMAN, RAB11FIP1, RAB27B, RAB31, RAB32, RAD51B, RAN, RANBP1, RANBP17, RAP1GAP2, RAPGEF1, RASA3, RASAL2, RASSF8, RBL1, RBPMS, RCAN3, RCSD1, RETREG1, REXO2, RFX2, RFX3, RGCC, RGS1, RGS18, RGS2, RHEX, RHOB, RIF1, RIN2, RIPOR3, RNF130, RNF150, RNF220, RNLS, ROBO1, RORA, RPL22L1, RPS6KA2, RPS6KA5, RPS6KA6, RRM1, RTN2, RTTN, RUNX2, RUNX3, RXFP1, RYR3, S100A10, S100A11, S100A16, S100A4, S100A6, S100Z, SAE1, SAMD12, SAMD4A, SAMHD1, SAMSN1, SAT1, SBF2, SCD5, SCML4, SDF2L1, SEC24D, SEL1L3, SELL, SELP, SEMA3C, SEMA4D, SERPINB1, SERPINB8, SERPINB9, SERPINE2, SETBP1, SFMBT2, SGCZ, SGIP1, SGPP1, SH3BGRL3, SH3BP5, SH3GL3, SHROOM4, SIPA1L1, SKAP1, SKI, SLA, SLC12A6, SLC15A4, SLC22A15, SLC24A3, SLC2A13, SLC2A3, SLC2A5, SLC35F3, SLC38A1, SLC39A11, SLC39A8, SLC40A1, SLC43A2, SLC44A1, SLC66A2, SLC7A5, SLC8A1, SLC8A3, SLC9A9, SLCO3A1, SLCO5A1, SMC1A, SMC2, SMC4, SMIM1, SMIM14, SMIM24, SMYD3, SNCA, SNED1, SNRPG, SNTB1, SOD1, SORBS1, SORL1, SOS1, SOX4, SPECC1, SPI1, SPINK2, SPIRE1, SPNS3, SPOCK3, SPRED1, SPRED2, SPSB1, SRGAP1, SRGN, SRM, SSX2IP, ST6GALNAC3, ST6GALNAC5, ST8SIA6, STARD13, STARD9, STAT1, STAT4, STK32B, STK33, STMN1, STON2, STOX2, STPG2, STXBP5, SUMF1, SUPT16H, SUPT3H, SVIL, SYNE2, SYNGR1, SYTL3, TACC3, TAF4B, TAFA2, TAMALIN, TANC1, TANC2, TBC1D32, TCEAL2, TCF4, TCF7L2, TENT5A, TEX14, TFDP1, TFPI, TFRC, TGFB1, TGFBR2, THRB, THSD7A, TIGAR, TIMP1, TIMP3, TIPARP, TLE4, TMEM117, TMEM131L, TMEM141, TMEM14B, TMEM14C, TMEM163, TMEM164, TMOD1, TMPO, TMSB10, TMSB4X, TMTC2, TNFAIP3, TNFAIP8, TNFRSF18, TNFRSF21, TNFSF13B, TNIK, TOMM40, TOX, TPI1, TPK1, TPM1, TPM2, TPM4, TPST1, TPX2, TRERF1, TRHDE, TRIM2, TRIM24, TSC22D3, TSPAN14, TSPAN5, TTC27, TTC28, TTC7A, TTLL7, TUBA1A, TUBA1B, TUBA1C, TUBA4A, TUBB, TUBB4B, TUBB6, TXK, TXNIP, TYMS, TYROBP, UBAC1, UBASH3B, UBE2E2, UBE2S, UGGT2, UROD, UST, VASP, VCL, VIM, VWDE, VWF, WDFY3, WDHD1, WDR49, WDR76, WIPF3, WRN, WWC2, WWOX, XIRP2, XKR6, YBX1, ZBTB16, ZBTB20, ZC3H12B, ZC4H2, ZCCHC7, ZEB1, ZEB2, ZFP36, ZFP36L1, ZFP36L2, ZFPM2, ZFYVE28, ZHX3, ZMYND8, ZNF331, ZNF367, ZNF385D, ZNF438, ZNF704, ZNF804A, ZNF804B, ZSWIM5
Column: 41588_2026_2751_MOESM4_ESM.xlsx-Table_S30-DEA_BaseDMUTvsMut-Supplementary_Table_30_Differential_gene_expression_analysis_between_HSC_clones_from_IFN02_at_baseline

Genes (262): ABCA1, ABCB1, ABTB3, ACTB, ADGRG6, AFF3, ANGPT1, ANXA2, AREG, ARHGAP10, ATAD5, ATP5IF1, ATP5MC1, ATP5MC3, BACH2, BID, BLM, BOLA3, BRCA1, BRCA2, BTG2, BUB1B, C1QBP, C1QTNF4, CACNB2, CACYBP, CALM2, CALR, CAMKMT, CARMIL1, CCT5, CD48, CD52, CDC45, CDCA5, CDK4, CDR2, CENPF, CENPH, CENPM, CENPU, CENPW, CENPX, CHAF1A, CITED4, CKS1B, CLEC11A, CLSPN, COL24A1, COTL1, CTNNA3, CTSG, CYBA, DACH1, DAD1, DHFR, DIAPH2, DIAPH3, DNMT1, DNPH1, DOCK3, DSCC1, DTL, DTYMK, DUT, DYNLL1, EEF1B2, EIF5A, EPB41L2, EPSTI1, FABP5, FANCA, FANCI, FCGRT, FHL1, FOS, FOSB, FRY, FYB1, GAPDH, GINS2, GLUL, GMNN, GPC5, GSTP1, H1-3, H2AC20, H2AZ1, HELLS, HEMGN, HERPUD1, HIP1, HLA-DQB1, HMGB1, HMGB2, HMGN2, HNRNPA2B1, HNRNPAB, HOPX, HPGD, HSP90AA1, HSP90B1, HSPA5, HSPA8, HSPD1, HSPE1, IFI27, IFI6, IFIT3, IFITM3, IGFBP2, IGFBP7, IGLL1, IRF1, ISG15, ISOC2, ITGB2, JUN, KCNQ5, KIAA0825, KLF2, KYNU, LAMA2, LCP1, LDHA, LDLRAD4, LHFPL6, LIG1, LMNB1, MANF, MARCKS, MCM3, MCM4, MCM5, MCM6, MCM7, MDK, MECOM, MEF2C, MEIS1, MGST1, MICOS10, MIF, MKI67, MPO, MRPL12, MRPS34, MT-CO2, MT2A, MYADM, MYO1D, NAA38, NASP, NBEA, NCAPG2, NDC1, NDC80, NKAIN2, NME1, NME4, NPW, NRXN3, NUCKS1, NUCLEOLIN, NUSAP1, ORC6, P2RY8, PA2G4, PALM2AKAP2, PARP8, PCLAF, PCNA, PDE4B, PDE4D, PDE5A, PDE7A, PDIA6, PDZD2, PFN1, PHGDH, PIEZO2, PJVK, PKM, PLD1, PLEK, POLA1, POLQ, PPIA, PPP1R16B, PRDX1, PRELID1, PREX2, PRKDC, PRKG1, PROM1, PRSS2, PRSS57, PTMA, PTPRD, PTPRM, PTTG1, RAB32, RAD51, RAN, RANBP1, RBL1, RHEX, RNF220, RPL22L1, RRM1, S100A6, SAE1, SAMHD1, SDF2L1, SETBP1, SHCBP1, SLC2A3, SMC1A, SMC2, SNRPG, SOD1, SPINK2, SRM, STARD9, STAT1, STMN1, SUPT16H, TAFA2, TFPI, TFRC, TK1, TMEM141, TMEM164, TMPO, TMSB10, TMSB4X, TNFSF13B, TOMM40, TOP2A, TOX, TPI1, TUBA1B, TUBA1C, TUBB, TUBB4B, TYMS, UBASH3B, UHRF1, UNG, UROD, VASP, VIM, WDHD1, WDR49, WDR76, WRN, YBX1, ZBTB20, ZC3H12B, ZEB1, ZFP36L2, ZNF367
Column: 41588_2026_2751_MOESM4_ESM.xlsx-Table_S32_-_DEA_MUT_vs_WT_IMP-Unnamed_6

Paper: PMC13754601 (part 19 of 19)
